Source: Rummagene, which extracts columns of genes from supplementary tables. Genes are given as human symbols even where the study used another organism, and not in the table's order.

Genes (28): BTRC C11orf65 CHFR CMTM3 CRTAC1 EVA1A GLIS3 GNB4 GPRC5C HBA1 HSH2D LRRTM2 MAD2L1 NEO1 NFYB PAFAH1B2 PEX14 PHF21A PPM1H PSMC3IP RRP1 SQOR TANC1 TGM2 TLR5 TRPS1 USP47 ZC3HAV1
Column: ncomms11173-s3.xlsx-Suppl_Table2_customGeneSets_gmt-Unnamed_115
Caption: Supplementary Data 2Brain disorders gene sets and genes. Differentially expressed gene lists were mined from the indicated publication or PubMed identifier (PMID)

Genes (27): ALKBH4 ALOX15B ANKRD34B C3orf80 CCNA2 CDC20 CFAP263 CHGA CREB1 CYBA EPM2AIP1 FERRY3 GDF10 KCNJ9 NRARP NRN1 PCF11 PCID2 PDXP RAP1B S100A10 SSTR4 ST6GAL1 TGM2 TIMP1 TIMP2 TSPAN12
Column: ncomms11173-s3.xlsx-Suppl_Table2_customGeneSets_gmt-Unnamed_116
Caption: Supplementary Data 2Brain disorders gene sets and genes. Differentially expressed gene lists were mined from the indicated publication or PubMed identifier (PMID)

Genes (27): ABHD5 ACP3 ADORA1 ANXA6 C1R CNST CYS1 DHDH IFI35 IL17REL INSM1 LAPTM5 LRP5 MAGEE1 NOS1 NT5DC2 PARP8 PCED1A PENK PIP5KL1 RAB11FIP5 SEMA5A SEPHS1 STAB1 SV2A TIPARP YES1
Column: ncomms11173-s3.xlsx-Suppl_Table2_customGeneSets_gmt-Unnamed_117
Caption: Supplementary Data 2Brain disorders gene sets and genes. Differentially expressed gene lists were mined from the indicated publication or PubMed identifier (PMID)

Genes (28): AHCYL1 ANXA6 BCAS1 C1S CDH1 CSF1 EIF1AD FBLN5 GUF1 INO80B ITGA6 JAK2 KIF2C LGR6 MATN2 MMP17 NDUFA6 PDE2A PPM1H PTX3 TGFB1 TM4SF1 TMEM109 TMEM45A TMT1B TNFRSF6B VWA8 ZUP1
Column: ncomms11173-s3.xlsx-Suppl_Table2_customGeneSets_gmt-Unnamed_118
Caption: Supplementary Data 2Brain disorders gene sets and genes. Differentially expressed gene lists were mined from the indicated publication or PubMed identifier (PMID)

Genes (27): AJM1 ANKRD44 BCAN CD22 CDC40 CFAP410 DENND1A ENTPD4 HMGCS1 HP KIAA0586 MYL12A NDUFB3 NSD1 PARP14 PER1 RASGRP2 RSPH9 SMPDL3B SPRYD3 TFCP2L1 TGFBI TNFRSF10B TSPAN17 UCHL1 ZDHHC14 ZNF107
Column: ncomms11173-s3.xlsx-Suppl_Table2_customGeneSets_gmt-Unnamed_119
Caption: Supplementary Data 2Brain disorders gene sets and genes. Differentially expressed gene lists were mined from the indicated publication or PubMed identifier (PMID)

Genes (27): AOPEP ASCC2 CCDC88A CHI3L1 CXCL16 DCAF4L1 DHX16 EPCIP GGH GPRC5C IGF2 KGD4 NBL1 PCDH20 PRMT8 SERPINA1 SNN SRGN STK40 TBC1D1 TGFBR2 TMCO1 TNFRSF1A TRIM52 UBE2L6 VAMP1 ZNF322
Column: ncomms11173-s3.xlsx-Suppl_Table2_customGeneSets_gmt-Unnamed_120
Caption: Supplementary Data 2Brain disorders gene sets and genes. Differentially expressed gene lists were mined from the indicated publication or PubMed identifier (PMID)

Genes (28): ADCYAP1 ANK2 BTN3A2 C21orf91 CXCL9 ECEL1 FAP FZD7 GPRIN3 HCLS1 HNRNPDL HSPA1A INSM2 L3MBTL3 LRRIQ4 MXD4 P2RY1 PRPS1 RASSF3 RUSC1 SCIMP SERINC3 SERPING1 TLN1 TLR7 TNFRSF1B UNC5D VAMP1
Column: ncomms11173-s3.xlsx-Suppl_Table2_customGeneSets_gmt-Unnamed_121
Caption: Supplementary Data 2Brain disorders gene sets and genes. Differentially expressed gene lists were mined from the indicated publication or PubMed identifier (PMID)

Genes (26): C4A CHORDC1 CKMT1B COL11A1 DLX2 FABP3 FAM107A FNBP1L HFE IGFBP6 ITGA5 MSC NDUFAF4 NEU2 NKIRAS1 OGN P2RX2 PELI1 PLD1 PODXL PSAP PTPRB S100A9 TPM2 TPT1 ZNF500
Column: ncomms11173-s3.xlsx-Suppl_Table2_customGeneSets_gmt-Unnamed_122
Caption: Supplementary Data 2Brain disorders gene sets and genes. Differentially expressed gene lists were mined from the indicated publication or PubMed identifier (PMID)

Genes (28): ACVR2A ADAMTS12 ASAH1 BCL7B C4B CD200 CERKL CHI3L2 DGAT2 DLGAP1 DVL2 KLHL5 KRT80 MYOM3 NPY1R PCDH15 PGK1 PODXL PRPH S100A1 SETBP1 SLC16A11 TEDC2 TRIM22 TUBB6 UBE2V2 UNC13D ZIC3
Column: ncomms11173-s3.xlsx-Suppl_Table2_customGeneSets_gmt-Unnamed_123
Caption: Supplementary Data 2Brain disorders gene sets and genes. Differentially expressed gene lists were mined from the indicated publication or PubMed identifier (PMID)

Genes (27): ALOXE3 C5 CDK5RAP3 CEMIP CLTC COX10 ELAVL4 EPS8 GABRG1 KCNA3 KLC1 KLHL15 LDB1 MARVELD2 METTL3 NFKBIZ NPTN NRN1 PDE1B PTCHD1 S100A8 SLC1A3 SOX11 SPINT1 TSPO VCAM1 ZNRF2
Column: ncomms11173-s3.xlsx-Suppl_Table2_customGeneSets_gmt-Unnamed_124
Caption: Supplementary Data 2Brain disorders gene sets and genes. Differentially expressed gene lists were mined from the indicated publication or PubMed identifier (PMID)

Genes (27): ABHD5 AK4 C7 CIDEA CTSB DCSTAMP DUSP18 ENTPD4 FMO1 FPR1 GNAI2 KLHL7 LRFN2 LRRK1 NFKBIA PACSIN1 PLCD1 PRDM8 SLC39A5 SPAG7 SRRM2 TUBB4B TYROBP VGLL4 VIM WDSUB1 ZCCHC12
Column: ncomms11173-s3.xlsx-Suppl_Table2_customGeneSets_gmt-Unnamed_125
Caption: Supplementary Data 2Brain disorders gene sets and genes. Differentially expressed gene lists were mined from the indicated publication or PubMed identifier (PMID)

Genes (25): AK4 BBLN CAV1 CD244 CDH8 COX7C DLAT DLGAP2 DYNC2I2 EFNB1 FCHO1 GALNT9 GGT7 GNAI3 GPR20 HCAR2 IP6K3 KIN NACC2 SLITRK2 SV2C SYMPK TTC39B UCP2 VWF
Column: ncomms11173-s3.xlsx-Suppl_Table2_customGeneSets_gmt-Unnamed_126
Caption: Supplementary Data 2Brain disorders gene sets and genes. Differentially expressed gene lists were mined from the indicated publication or PubMed identifier (PMID)

Genes (23): ADCY10 AOPEP ARF3 C1orf162 CBS CPD DLL3 DNAJC8 FKBP1A KATNA1 KCNK1 LHFPL5 MCM4 MRPS26 MTMR11 MUTYH PFKFB3 RALGAPA2 SCG5 TANC1 VAMP8 ZFP36 ZNF189
Column: ncomms11173-s3.xlsx-Suppl_Table2_customGeneSets_gmt-Unnamed_127
Caption: Supplementary Data 2Brain disorders gene sets and genes. Differentially expressed gene lists were mined from the indicated publication or PubMed identifier (PMID)

Genes (25): ADRA1D AHI1 APLP2 ARHGAP44 ARHGEF3 CA1 DHDDS ELL2 IFT70A MTA3 MVP NAV3 PSMB4 RGS11 RHOC RIPPLY3 SEMA7A SPSB3 STAT1 SYNPO2L TCP11 TUBGCP5 VSIG4 ZFP36L2 ZSCAN22
Column: ncomms11173-s3.xlsx-Suppl_Table2_customGeneSets_gmt-Unnamed_128
Caption: Supplementary Data 2Brain disorders gene sets and genes. Differentially expressed gene lists were mined from the indicated publication or PubMed identifier (PMID)

Genes (22): BLOC1S5 C11orf87 C9orf40 CACNA1A CNIH2 DNAJC30 FBLN1 LGALS3BP MBOAT1 MFF NUDCD1 PFKFB1 PPCDC PPME1 PRELID3A RAB20 RHOC TMEM266 TNFAIP8 TOMM40L VWA3A WAS
Column: ncomms11173-s3.xlsx-Suppl_Table2_customGeneSets_gmt-Unnamed_129
Caption: Supplementary Data 2Brain disorders gene sets and genes. Differentially expressed gene lists were mined from the indicated publication or PubMed identifier (PMID)

Genes (23): ADSS1 AGBL4 ANP32B ASTN1 C6orf141 CACNA1G CMTM3 CREB5 CTH ERICH3 HSPA8 KCNH7 LDLRAP1 NRAS NRG3 OSMR RNF20 SLC75A1 STX1A STX8 SUMO1 TRIM56 YBX1
Column: ncomms11173-s3.xlsx-Suppl_Table2_customGeneSets_gmt-Unnamed_130
Caption: Supplementary Data 2Brain disorders gene sets and genes. Differentially expressed gene lists were mined from the indicated publication or PubMed identifier (PMID)

Genes (24): AKAP12 ANKS1A AP1S1 ARHGEF2 CALD1 CCDC88A ELAPOR1 ENC1 EPHA10 FAM135B FNTA HEBP2 ISOC1 KCNH2 OR13C4 PARP10 PLEKHA5 PPP1R3B RASD2 SLCO1B1 TCF4 WEE1 WNT9A ZMYND10
Column: ncomms11173-s3.xlsx-Suppl_Table2_customGeneSets_gmt-Unnamed_131
Caption: Supplementary Data 2Brain disorders gene sets and genes. Differentially expressed gene lists were mined from the indicated publication or PubMed identifier (PMID)

Genes (24): ASPDH CAPN3 CELSR2 ENTPD3 F11 F12 GAP43 NAA25 NUB1 PKP2 PYGL RB1 RHBDD1 SLC16A10 SLC66A2 SNX21 SOX11 SRRT TENT5A TSPO UQCRC2 VIM YAF2 ZNF507
Column: ncomms11173-s3.xlsx-Suppl_Table2_customGeneSets_gmt-Unnamed_132
Caption: Supplementary Data 2Brain disorders gene sets and genes. Differentially expressed gene lists were mined from the indicated publication or PubMed identifier (PMID)

Genes (23): ACKR3 ATP13A1 C1QTNF5 CACNA2D3 CARM1 CAV2 CNN3 CTDSP1 GDI1 KCNMB1 KLHL2 LMNB1 MTUS1 NUF2 RFK SLC6A17 SLFN5 TANC2 TMEM273 TSPO TSPOAP1 VWA5A XK
Column: ncomms11173-s3.xlsx-Suppl_Table2_customGeneSets_gmt-Unnamed_133
Caption: Supplementary Data 2Brain disorders gene sets and genes. Differentially expressed gene lists were mined from the indicated publication or PubMed identifier (PMID)

Genes (22): ACHE ATP1A1 C1R CAAP1 CASK CCDC92 CD84 EPHX2 GAP43 H2AJ HYAL1 IRGM KHDC4 LATS1 OASL PDE11A PLTP RGS7 SLC18A2 SMOC2 SOX13 ST3GAL6
Column: ncomms11173-s3.xlsx-Suppl_Table2_customGeneSets_gmt-Unnamed_134
Caption: Supplementary Data 2Brain disorders gene sets and genes. Differentially expressed gene lists were mined from the indicated publication or PubMed identifier (PMID)

Genes (23): AMMECR1 ARC ATL3 ATP10A ATP1A1 CASKIN2 CD68 CENATAC CNKSR2 COX5B DAB2 DCAKD DCP2 KCTD16 PARVA PFN4 PLCXD3 RALA SLC12A8 SMPDL3A SOSTDC1 SPCS1 UNC5A
Column: ncomms11173-s3.xlsx-Suppl_Table2_customGeneSets_gmt-Unnamed_135
Caption: Supplementary Data 2Brain disorders gene sets and genes. Differentially expressed gene lists were mined from the indicated publication or PubMed identifier (PMID)

Genes (22): ANKRD34A BTN3A1 CABP1 CASP3 CDH10 DCX DGKZ EHD1 FRRS1 FZD1 H2AC20 IKBKB KIF11 MOSPD1 PAGR1 RPL21 SORCS3 STPG4 TATDN1 THOC3 TMEM178A ZCCHC18
Column: ncomms11173-s3.xlsx-Suppl_Table2_customGeneSets_gmt-Unnamed_136
Caption: Supplementary Data 2Brain disorders gene sets and genes. Differentially expressed gene lists were mined from the indicated publication or PubMed identifier (PMID)

Genes (23): ATP1B2 CASP4 CD244 CDH10 CEP72 CSMD2 CSRNP1 DUOX1 EPHB6 EPHX1 FABP3 GGA1 IER5L KATNIP LAMB4 ME3 MGAT4C NRP1 NXF1 OLIG1 POU2F2 WWC1 XAF1
Column: ncomms11173-s3.xlsx-Suppl_Table2_customGeneSets_gmt-Unnamed_137
Caption: Supplementary Data 2Brain disorders gene sets and genes. Differentially expressed gene lists were mined from the indicated publication or PubMed identifier (PMID)

Genes (23): AGFG2 ARMH4 CAP2 CASP6 CAT DLEU7 EFHD1 GNG2 KLF4 ME3 MYO5A NOCT OSBPL3 PAPOLB PHF19 RTL1 SENP3 SNX16 SOAT1 SPATA2L TH TSPAN17 ZNF398
Column: ncomms11173-s3.xlsx-Suppl_Table2_customGeneSets_gmt-Unnamed_138
Caption: Supplementary Data 2Brain disorders gene sets and genes. Differentially expressed gene lists were mined from the indicated publication or PubMed identifier (PMID)

Genes (23): ABCA1 CASP9 CYP39A1 FBXO21 FKBP3 GLS2 GULP1 LBP LIG1 LPA MAN2A1 MCL1 NOL6 PDPN PLIN2 PPIA PRCP RAP2B SLC30A3 ST8SIA5 SULT4A1 SYNJ1 TRPC6
Column: ncomms11173-s3.xlsx-Suppl_Table2_customGeneSets_gmt-Unnamed_139
Caption: Supplementary Data 2Brain disorders gene sets and genes. Differentially expressed gene lists were mined from the indicated publication or PubMed identifier (PMID)

Genes (24): ACAP3 AMZ2 BNIPL CAST CELSR2 CTNNA2 DDHD1 EPHA5 FBLN5 HNRNPDL KIAA1958 NES NFATC2IP PARP9 PCDH20 PCSK1N PDCD1LG2 PLEKHG4 PNMA3 RBPJ SATB1 SLC12A5 SLC7A1 TTC38
Column: ncomms11173-s3.xlsx-Suppl_Table2_customGeneSets_gmt-Unnamed_140
Caption: Supplementary Data 2Brain disorders gene sets and genes. Differentially expressed gene lists were mined from the indicated publication or PubMed identifier (PMID)

Genes (22): AOAH ARRDC3 CAST CBFB CCDC3 CDH22 CHAC1 CRHBP GJD2 NDUFAB1 NMNAT2 NPAS4 NUDT2 PGM5 PSAT1 RAB29 SATB1 SLIT1 TAF1B TMEM176B TRAF3IP2 ZNF786
Column: ncomms11173-s3.xlsx-Suppl_Table2_customGeneSets_gmt-Unnamed_141
Caption: Supplementary Data 2Brain disorders gene sets and genes. Differentially expressed gene lists were mined from the indicated publication or PubMed identifier (PMID)

Genes (24): ASXL3 ATP5F1A BLCAP CBLB CDC50B CELF5 CFAP91 CLOCK CNKSR2 DPYSL3 ETV6 FHL1 FSTL1 GLI1 HSPA9 LGI4 MCUR1 NXPE3 NXPH3 PLPP1 RFLNB RNF128 SRGN TNPO1
Column: ncomms11173-s3.xlsx-Suppl_Table2_customGeneSets_gmt-Unnamed_142
Caption: Supplementary Data 2Brain disorders gene sets and genes. Differentially expressed gene lists were mined from the indicated publication or PubMed identifier (PMID)

Genes (23): CAPN5 CCDC85B CCND1 CCT5 CD69 CRYAB EPSTI1 FCHSD2 GPR162 GPR4 GUSB MAPK8IP3 ME3 NCAPD2 OR13A1 PRSS3 RNF114 SLC11A2 SS18L2 SUB1 SV2A TMEM108 TMEM132A
Column: ncomms11173-s3.xlsx-Suppl_Table2_customGeneSets_gmt-Unnamed_143
Caption: Supplementary Data 2Brain disorders gene sets and genes. Differentially expressed gene lists were mined from the indicated publication or PubMed identifier (PMID)

Genes (21): ADAP1 ANTKMT BBS4 CCDC25 CCND3 CD9 CEBPB CORO1B DPP7 EEF1G ETNK2 GBP7 IFFO1 INA LARP1 NKD2 PREB PRLR QTRT1 ROR1 TMTC4
Column: ncomms11173-s3.xlsx-Suppl_Table2_customGeneSets_gmt-Unnamed_144
Caption: Supplementary Data 2Brain disorders gene sets and genes. Differentially expressed gene lists were mined from the indicated publication or PubMed identifier (PMID)

Genes (23): ADRA2B ARL1 ASF1B CACNA1G CCNI CTRL EPHA8 FCGRT FOS INTS11 LGALSL MAN2B1 ORAI3 PML RBM17 RELN S100A10 ST3GAL6 TMEM42 TXNL4A ZNF24 ZNF628 ZNF711
Column: ncomms11173-s3.xlsx-Suppl_Table2_customGeneSets_gmt-Unnamed_145
Caption: Supplementary Data 2Brain disorders gene sets and genes. Differentially expressed gene lists were mined from the indicated publication or PubMed identifier (PMID)

Genes (24): ARK2C BORCS5 CAMK1G CCSAP DNAH3 EBF1 EPAS1 H1-3 JPH1 LAMC2 LPP METTL13 MGAT1 MMP12 MPP3 NME5 NOCT RPS9 SH2D3C SPTBN1 TCAF2 TRIOBP XKR8 ZHX1
Column: ncomms11173-s3.xlsx-Suppl_Table2_customGeneSets_gmt-Unnamed_146
Caption: Supplementary Data 2Brain disorders gene sets and genes. Differentially expressed gene lists were mined from the indicated publication or PubMed identifier (PMID)

Genes (24): B2M BST1 CD163 COL12A1 CX3CL1 GANC HLA-DQA1 HPCA ITGB1BP2 MCF2L MILR1 MPZL3 MTMR11 P4HA1 PCDH17 PNP PRKCE PWP2 SH3RF1 SIPA1 SOWAHA TONSL TRANK1 TYMP
Column: ncomms11173-s3.xlsx-Suppl_Table2_customGeneSets_gmt-Unnamed_147
Caption: Supplementary Data 2Brain disorders gene sets and genes. Differentially expressed gene lists were mined from the indicated publication or PubMed identifier (PMID)

Genes (24): ALCAM CD164 CDH23 CDK2AP2 CDKN2B COL17A1 DENND2B DEPP1 ECEL1 EGR3 GK3 IL18 ING2 MFSD1 OLFM3 PCDHB4 PHACTR4 PTPRT RAB18 RFTN1 SERTAD4 TSPAN5 TTF2 ZBTB8B
Column: ncomms11173-s3.xlsx-Suppl_Table2_customGeneSets_gmt-Unnamed_148
Caption: Supplementary Data 2Brain disorders gene sets and genes. Differentially expressed gene lists were mined from the indicated publication or PubMed identifier (PMID)

Genes (23): ACOT13 AS3MT ATP13A2 CD1D CHML CLBA1 CNTNAP2 CTXN1 DYRK3 EDNRB EGFR ETV4 KRT222 NAMPT NFKB1 NPC1 PPARGC1B QRSL1 SFXN1 SLIRP SYNM TCF15 TNFRSF1A
Column: ncomms11173-s3.xlsx-Suppl_Table2_customGeneSets_gmt-Unnamed_149
Caption: Supplementary Data 2Brain disorders gene sets and genes. Differentially expressed gene lists were mined from the indicated publication or PubMed identifier (PMID)

Genes (23): ACOX2 AP3M2 BCAP29 CD22 CPNE1 DHPS DRC4 ELOVL5 GLS2 IL10RB KIF26B LMO1 MC4R METTL25B NENF OLFM1 PARP12 PIK3CA SLC24A2 SLC46A1 TPPP WHAMM ZFP36
Column: ncomms11173-s3.xlsx-Suppl_Table2_customGeneSets_gmt-Unnamed_150
Caption: Supplementary Data 2Brain disorders gene sets and genes. Differentially expressed gene lists were mined from the indicated publication or PubMed identifier (PMID)

Genes (22): ANKRD61 ASTN2 ATP6V1E1 CA12 CALR CAMTA2 CCDC142 CD2BP2 HPRT1 LRP1 MTPAP NHERF1 OTX2 PITPNM3 RHOG RIMKLA RIT2 SLITRK4 ST6GALNAC2 TNIP2 TXN2 USP18
Column: ncomms11173-s3.xlsx-Suppl_Table2_customGeneSets_gmt-Unnamed_151
Caption: Supplementary Data 2Brain disorders gene sets and genes. Differentially expressed gene lists were mined from the indicated publication or PubMed identifier (PMID)

Genes (22): ANK1 BARHL1 CD37 CLDN5 CSF1R CXCL10 DUSP16 ESRRG FRAT1 GLIS3 JADE3 KDELR3 MAB21L2 NRARP PDE10A SERPINA1 TIMM8A TP53BP2 TTC12 UCK2 YIPF7 ZNF467
Column: ncomms11173-s3.xlsx-Suppl_Table2_customGeneSets_gmt-Unnamed_152
Caption: Supplementary Data 2Brain disorders gene sets and genes. Differentially expressed gene lists were mined from the indicated publication or PubMed identifier (PMID)

Genes (24): APOBEC1 ARHGAP32 ATAD3A ATXN1L BCL2 CALHM2 CD44 CGRRF1 DPYSL3 EYA1 GMPR KIF25 LMO7 LYRM7 MAGED1 MATN2 MTHFD1L NKRF RNF150 SFMBT2 STAT3 TMBIM1 ZC3H10 ZNFX1
Column: ncomms11173-s3.xlsx-Suppl_Table2_customGeneSets_gmt-Unnamed_153
Caption: Supplementary Data 2Brain disorders gene sets and genes. Differentially expressed gene lists were mined from the indicated publication or PubMed identifier (PMID)

Genes (24): AKAP19 CD58 CDKN1A CTH ELOC FBXO38 FKBP10 GSTP1 MAP4K2 MAPK8IP2 MCTS1 MINAR1 NOTCH1 NUP210L PCSK5 PDZD2 PRDX3 PRR11 PSMD4 SEC61A2 STAT4 TMEM132E VAMP5 ZSCAN22
Column: ncomms11173-s3.xlsx-Suppl_Table2_customGeneSets_gmt-Unnamed_154
Caption: Supplementary Data 2Brain disorders gene sets and genes. Differentially expressed gene lists were mined from the indicated publication or PubMed identifier (PMID)

Genes (21): A2M APBB1 C14orf132 CD84 CDH1 DAGLA GAB2 HIP1 ITGA4 MEGF11 MMRN2 MYCBP2 MYO3A PCDHB2 PHC3 RAB3IL1 RALY RNF31 SCG2 TPP1 VPS50
Column: ncomms11173-s3.xlsx-Suppl_Table2_customGeneSets_gmt-Unnamed_155
Caption: Supplementary Data 2Brain disorders gene sets and genes. Differentially expressed gene lists were mined from the indicated publication or PubMed identifier (PMID)

Genes (23): ANO5 ASGR2 ATP5MC3 CD86 CNIH4 DIAPH2 FAM135B FOSL2 GAD2 GLG1 GPR22 GUF1 KAT6B MIIP MRPL1 PHKG2 RNF41 RUNX3 SLC3A2 SNRNP27 TAPBPL TMEM132B ZSCAN16
Column: ncomms11173-s3.xlsx-Suppl_Table2_customGeneSets_gmt-Unnamed_156
Caption: Supplementary Data 2Brain disorders gene sets and genes. Differentially expressed gene lists were mined from the indicated publication or PubMed identifier (PMID)

Genes (23): ASAP3 CDC14A CDK19 CDKL3 CERS2 CLSTN3 CXCR1 FCER1G FPR2 GAD1 MARK1 MSN NALF1 NDUFB2 NEURL1B PCDHB3 PHLDA1 PRR16 RCN3 SQSTM1 STK38 TAP2 UGCG
Column: ncomms11173-s3.xlsx-Suppl_Table2_customGeneSets_gmt-Unnamed_157
Caption: Supplementary Data 2Brain disorders gene sets and genes. Differentially expressed gene lists were mined from the indicated publication or PubMed identifier (PMID)

Genes (23): AFF2 CDC16 CLDN5 COL5A1 DDX54 DMPK DOC2B FCRL2 FLRT1 GAPDH GTF2A1 IFRD2 KCNQ2 LOXHD1 MECOM MRPS25 NBPF10 PTPRM SERPINB6 STMN1 TLR3 TRANK1 VAMP2
Column: ncomms11173-s3.xlsx-Suppl_Table2_customGeneSets_gmt-Unnamed_158
Caption: Supplementary Data 2Brain disorders gene sets and genes. Differentially expressed gene lists were mined from the indicated publication or PubMed identifier (PMID)

Genes (23): A2M AGFG2 ARHGEF2 CDC25B CGNL1 FARSA FITM2 GFRA1 KCNMB4 LRP1B NCKAP5L NKPD1 NTNG1 PARP14 PCDHGA1 PCYOX1 PNPT1 PSAT1 RBM15B SLC19A2 SLC8A2 TMEM248 TMEM35A
Column: ncomms11173-s3.xlsx-Suppl_Table2_customGeneSets_gmt-Unnamed_159
Caption: Supplementary Data 2Brain disorders gene sets and genes. Differentially expressed gene lists were mined from the indicated publication or PubMed identifier (PMID)

Genes (24): ALAD CALB1 CCDC120 CDC34 CFAP126 CISH DCUN1D2 DLX5 FEZ2 FXYD2 IGFBP5 LRRC8A NYNRIN OBI1 PMP22 PPM1K SDCBP TCEAL2 TESK2 TIPARP TLN1 UBA3 ZC3HAV1L ZSCAN1
Column: ncomms11173-s3.xlsx-Suppl_Table2_customGeneSets_gmt-Unnamed_160
Caption: Supplementary Data 2Brain disorders gene sets and genes. Differentially expressed gene lists were mined from the indicated publication or PubMed identifier (PMID)

Genes (21): ABCG1 BCL9 CAMK1D CAPNS2 CDC42EP4 COL25A1 DSTN EPHX1 FRAS1 KCNK2 KDELR1 NAP1L5 NFRKB PDE2A PSPC1 RAB31 SLITRK5 TGFB2 TONSL TSPAN13 TYK2
Column: ncomms11173-s3.xlsx-Suppl_Table2_customGeneSets_gmt-Unnamed_161
Caption: Supplementary Data 2Brain disorders gene sets and genes. Differentially expressed gene lists were mined from the indicated publication or PubMed identifier (PMID)

Genes (23): ATOH7 CDC5L CDK5 CHRM3 CNTNAP2 DBNDD1 DTX3L ECI1 EPHX1 FANCL GARRE1 LGI1 NDEL1 NDUFS1 NPL PLEKHA2 PSMD12 PTPRK RPL4 SERPINB6 SLC38A5 SLIT1 UNC13A
Column: ncomms11173-s3.xlsx-Suppl_Table2_customGeneSets_gmt-Unnamed_162
Caption: Supplementary Data 2Brain disorders gene sets and genes. Differentially expressed gene lists were mined from the indicated publication or PubMed identifier (PMID)

Genes (20): ACSL5 CABP1 CACNB3 CDC6 CERT1 CFLAR CTSZ DMRTA2 EPHB3 EXTL1 FAM131B FXYD6 GUCA1A HMGCLL1 LARGE1 PROX1 SDK1 TAP2 TMEM179B UQCR10
Column: ncomms11173-s3.xlsx-Suppl_Table2_customGeneSets_gmt-Unnamed_163
Caption: Supplementary Data 2Brain disorders gene sets and genes. Differentially expressed gene lists were mined from the indicated publication or PubMed identifier (PMID)

Genes (23): ABCF2 ASCC2 ATP6V0A1 BTG1 CCDC190 CD300LD CDH4 FKBP5 IMMT MGAT4A MLKL MTMR11 NETO2 NXT1 PLK2 RBCK1 RXFP3 SCFD1 SEMA3A SLITRK2 SPATA6 TNS3 VAMP4
Column: ncomms11173-s3.xlsx-Suppl_Table2_customGeneSets_gmt-Unnamed_164
Caption: Supplementary Data 2Brain disorders gene sets and genes. Differentially expressed gene lists were mined from the indicated publication or PubMed identifier (PMID)

Genes (24): ADRB1 BZW2 CDIPT CFAP299 CS DDX10 DENND1A IGSF10 ITPKB KCNF1 KIF3C NBEAL1 NCOA3 PINK1 PRC1 RBM4B RBMX SARDH SCD SIPA1L1 SYT12 TENT4A TRIM16 TSPYL5
Column: ncomms11173-s3.xlsx-Suppl_Table2_customGeneSets_gmt-Unnamed_165
Caption: Supplementary Data 2Brain disorders gene sets and genes. Differentially expressed gene lists were mined from the indicated publication or PubMed identifier (PMID)

Genes (24): ARRDC4 ATF5 CD48 CD83 CDC37L1 CDK10 CLIC3 COMT CRIP1 ECEL1 EZH1 GMFB GRK2 IGFBP4 IGSF10 MAPK11 NXPH1 PRR7 RERG RTL10 SH3KBP1 TCEAL1 TRIM13 TRIM56
Column: ncomms11173-s3.xlsx-Suppl_Table2_customGeneSets_gmt-Unnamed_166
Caption: Supplementary Data 2Brain disorders gene sets and genes. Differentially expressed gene lists were mined from the indicated publication or PubMed identifier (PMID)

Genes (22): CD276 CDK2 CNIH3 COTL1 CYP3A43 E2F4 EIF2AK2 FXYD2 ISLR KNL1 MAPK1 NSG2 OVGP1 PPP4R4 RAB1A RBMX REEP1 SASH1 SLITRK3 SMAD2 TNFRSF10D UBA52
Column: ncomms11173-s3.xlsx-Suppl_Table2_customGeneSets_gmt-Unnamed_167
Caption: Supplementary Data 2Brain disorders gene sets and genes. Differentially expressed gene lists were mined from the indicated publication or PubMed identifier (PMID)

Genes (24): ADAM21 ADCY6 APOE ARL6IP1 C8orf34 CDK2AP1 CLCN1 CPLX2 CTSD GFUS HMSD HSPA2 NDFIP1 NSG1 OAS2 PLAGL2 PON1 PTPRU RASGEF1B SLC35A4 SPARC SURF2 TSHZ1 TUBG1
Column: ncomms11173-s3.xlsx-Suppl_Table2_customGeneSets_gmt-Unnamed_168
Caption: Supplementary Data 2Brain disorders gene sets and genes. Differentially expressed gene lists were mined from the indicated publication or PubMed identifier (PMID)

Genes (23): ACKR3 AFF2 BCAS3 C10orf105 CACNA1H CCDC106 CDKN1C CLIC4 CNTNAP1 COL8A2 CRHBP CYTIP EPCAM GDPD5 GNRHR IMPA1 LAMA1 MT3 MTMR11 RNASEH2A RNF135 ST13 WLS
Column: ncomms11173-s3.xlsx-Suppl_Table2_customGeneSets_gmt-Unnamed_169
Caption: Supplementary Data 2Brain disorders gene sets and genes. Differentially expressed gene lists were mined from the indicated publication or PubMed identifier (PMID)

Genes (23): AHNAK ANGPTL4 BRPF3 C12orf43 CAP2 CARMIL1 CDC42EP2 CDKN2C COL20A1 CRYGS KAZALD1 LITAF NDUFAF5 NFKB2 NTSR1 PANK3 PDSS1 SLC9A7 ST6GALNAC5 TLR2 TM4SF1 TNFRSF21 TXLNG
Column: ncomms11173-s3.xlsx-Suppl_Table2_customGeneSets_gmt-Unnamed_170
Caption: Supplementary Data 2Brain disorders gene sets and genes. Differentially expressed gene lists were mined from the indicated publication or PubMed identifier (PMID)

Genes (23): ACTR6 ASCC2 CD63 CEBPA CLN5 CRISPLD2 DLK1 DOK1 DUSP4 GNG13 LDB2 MAK16 NDRG4 NRP2 NSG2 OR13A1 QDPR SMC2 SNAP47 SNRNP70 SORCS1 SPECC1L ZMYND8
Column: ncomms11173-s3.xlsx-Suppl_Table2_customGeneSets_gmt-Unnamed_171
Caption: Supplementary Data 2Brain disorders gene sets and genes. Differentially expressed gene lists were mined from the indicated publication or PubMed identifier (PMID)

Genes (23): ARHGAP27 CBLN1 CEBPD EIF4EBP1 FKBP5 IFI44L IFIT2 IQSEC1 LRRTM4 NOL3 PMVK PNPLA6 PROM1 RAB34 RGS17 RNF19A RPL7 SCAPER SLC25A44 TMEM169 TMEM243 TMEM59L UGT2A1
Column: ncomms11173-s3.xlsx-Suppl_Table2_customGeneSets_gmt-Unnamed_172
Caption: Supplementary Data 2Brain disorders gene sets and genes. Differentially expressed gene lists were mined from the indicated publication or PubMed identifier (PMID)

Genes (22): AARSD1 CENPB COL20A1 CPAP CTDP1 GABRE HSD3B7 HTRA3 MARCKS MON1A PLA2G4B PLA2G7 RAB13 S100A1 SELENON SIPA1L2 SMOC2 TMBIM6 TRUB2 UBXN6 VEGFA ZYG11B
Column: ncomms11173-s3.xlsx-Suppl_Table2_customGeneSets_gmt-Unnamed_173
Caption: Supplementary Data 2Brain disorders gene sets and genes. Differentially expressed gene lists were mined from the indicated publication or PubMed identifier (PMID)

Genes (24): ACOT1 ACY3 BST2 CFLAR DNMT1 ELOVL5 FANCM GABRG2 GLT8D2 IGSF10 KCNE5 MCM7 MUC4 NOA1 OASL PARP11 PGBD5 ROGDI RPF2 RRAGD SLC22A7 SNX10 SOBP STAC2
Column: ncomms11173-s3.xlsx-Suppl_Table2_customGeneSets_gmt-Unnamed_174
Caption: Supplementary Data 2Brain disorders gene sets and genes. Differentially expressed gene lists were mined from the indicated publication or PubMed identifier (PMID)

Genes (23): ACTL6B AGT AXIN1 CCDC157 CGGBP1 COX6A2 DGKH FAHD2A FSTL5 GCSAM INPP1 MAPT NCKAP1 NECAP2 NFKB1 PI4KA PKNOX1 SLC35F5 SOX17 TEP1 TMEM150C VCAM1 WDR6
Column: ncomms11173-s3.xlsx-Suppl_Table2_customGeneSets_gmt-Unnamed_175
Caption: Supplementary Data 2Brain disorders gene sets and genes. Differentially expressed gene lists were mined from the indicated publication or PubMed identifier (PMID)

Genes (22): ADAT1 ARHGEF37 B2M CH25H CRYAB CSMD3 DDX39A DYRK1B DYRK2 EID1 HOMER1 IFI44 PHGDH POLM RUNDC1 SH3YL1 SHISA6 SMAP1 SMARCA1 UNC119 ZC3HAV1 ZIC2
Column: ncomms11173-s3.xlsx-Suppl_Table2_customGeneSets_gmt-Unnamed_176
Caption: Supplementary Data 2Brain disorders gene sets and genes. Differentially expressed gene lists were mined from the indicated publication or PubMed identifier (PMID)

Genes (21): ANGPT1 CADM1 CENPE CGREF1 CHD1 COQ8A FAM89A FXYD1 GALNT11 GSTM1 KCMF1 OPCML PENK PSRC1 RMDN3 RNMT RNPEPL1 SERPINF1 SORBS1 SOS2 YBX3
Column: ncomms11173-s3.xlsx-Suppl_Table2_customGeneSets_gmt-Unnamed_177
Caption: Supplementary Data 2Brain disorders gene sets and genes. Differentially expressed gene lists were mined from the indicated publication or PubMed identifier (PMID)

Genes (23): ADRA1D AK4 ATP5F1B CD40 CHD2 CSMD3 CYB561A3 GABRD HEY1 ITPR1 LOX NCALD PHF19 PKP2 PLP2 RBCK1 RNF220 RPS19 SAMD14 SCRN1 STAT2 TMEM108 ZMYND8
Column: ncomms11173-s3.xlsx-Suppl_Table2_customGeneSets_gmt-Unnamed_178
Caption: Supplementary Data 2Brain disorders gene sets and genes. Differentially expressed gene lists were mined from the indicated publication or PubMed identifier (PMID)

Genes (22): ATCAY C1QL1 CARD10 CDH18 CHFR CSF2RB FOXO4 FYN GHITM IFI35 KALRN LRRC20 LYPLAL1 PLXNA1 PPP1R15A PRNP RBM4 RBM41 RBM43 SLC6A9 STK10 ZSWIM8
Column: ncomms11173-s3.xlsx-Suppl_Table2_customGeneSets_gmt-Unnamed_179
Caption: Supplementary Data 2Brain disorders gene sets and genes. Differentially expressed gene lists were mined from the indicated publication or PubMed identifier (PMID)

Genes (22): ADGRG7 BMP1 CCDC85A CHRNA10 CKAP4 CLIC4 CLK2 CSMD3 DBN1 GJD2 HTR4 ICAM4 IFITM3 KCNE4 LOX NDUFA1 RSKR RTN2 SCAMP1 VIM ZNF160 ZNF385B
Column: ncomms11173-s3.xlsx-Suppl_Table2_customGeneSets_gmt-Unnamed_180
Caption: Supplementary Data 2Brain disorders gene sets and genes. Differentially expressed gene lists were mined from the indicated publication or PubMed identifier (PMID)

Genes (22): ARF3 ASB13 ASB16 CARD11 CHRNA6 COL11A1 CSMD2 EPHA4 HPR IFNAR1 NDP P4HA1 PSG3 RFLNB RIN2 RRAD SACM1L SNX33 SORT1 TSEN54 UNC13A ZNF521
Column: ncomms11173-s3.xlsx-Suppl_Table2_customGeneSets_gmt-Unnamed_181
Caption: Supplementary Data 2Brain disorders gene sets and genes. Differentially expressed gene lists were mined from the indicated publication or PubMed identifier (PMID)

Genes (23): ANKRD34A ARRDC4 ATP5MF CHST3 CHSY1 CSMD3 DNASE2B GALNT6 HLA-DRB1 HLA-F HTR1A KCTD8 MAP1S MCM5 NGEF PSMB9 ROM1 SCG5 SYNPR VASN WDR17 ZNF219 ZNF704
Column: ncomms11173-s3.xlsx-Suppl_Table2_customGeneSets_gmt-Unnamed_182
Caption: Supplementary Data 2Brain disorders gene sets and genes. Differentially expressed gene lists were mined from the indicated publication or PubMed identifier (PMID)

Genes (24): B3GALNT2 BRI3BP CAVIN3 CDH12 CHST6 CNTN1 CPLX2 CSMD3 DENND3 DGKA IL12RB2 IRAK2 LCAT LGALS1 MEP1B MVP NOS1AP NUMA1 RAB3B SLC24A3 SLC49A3 SOBP SYT13 TMEM126A
Column: ncomms11173-s3.xlsx-Suppl_Table2_customGeneSets_gmt-Unnamed_183
Caption: Supplementary Data 2Brain disorders gene sets and genes. Differentially expressed gene lists were mined from the indicated publication or PubMed identifier (PMID)

Genes (24): AMOT ASPRV1 CDV3 CHAD CIB1 DCBLD1 EIPR1 FAM163B FAM171A2 GSTA1 IL13RA1 IRX4 LHFPL6 LRRCC1 MYO10 PDE3A PKNOX2 PPP2R5E PRAME PTPRN2 SMPD3 STEAP4 TLN1 TUBA4A
Column: ncomms11173-s3.xlsx-Suppl_Table2_customGeneSets_gmt-Unnamed_184
Caption: Supplementary Data 2Brain disorders gene sets and genes. Differentially expressed gene lists were mined from the indicated publication or PubMed identifier (PMID)

Paper: PMC4821887 (part 3 of 8)
